Paper: PMC11982478
Gene lists read by software from the paper's tables and supplementary files (Rummagene). Names were converted to human gene symbols, whatever the organism studied; row order is not kept.

Column: main.nxml-Table_3-Gene
Genes (8): HAVCR1 PAX2 GAPDH AQP1 PECAM1 CDH2 ACTA2 CDH5
